Paper: PMC6591370
Source: Rummagene, which extracts columns of genes from supplementary tables. Genes are given as human symbols even where the study used another organism, and not in the table's order.

Column: fphys-10-00742.nxml--Gene
Caption: of additional gene mutations or gene expressions on the initiation of AF was studied (**Table 1**)  Genes identified and modeledKCNQ1KCNE1KCNH2KCNJ2KCNA5SCN5AANK2PITX2hERGKCND3, KCNIP2, KCNH2, KCNE3, KCNE4, KCNE5, KCNJ4, and KCNJ14
Genes (8): KCNJ2 ANK2 PITX2 KCNH2 KCNQ1 KCNE1 KCNA5 SCN5A
